Gene lists read by software from the paper's tables and supplementary files (Rummagene). Names were converted to human gene symbols, whatever the organism studied; row order is not kept.

Genes (5): C3 C5 C7 C9 MBL2
Column: ijms-24-08758.nxml--Complement_Protein
Caption: complement proteins are dysregulated in patients with diabetes and its complications, as summarized in **Table 1**  Evidence of complement activation in patients with diabetes and DKDC4dC1qC5b-9C3C5C3aC5asC5b-9MBLMAp19C7C9C3b

Paper: PMC10218149
